Source: Rummagene, which extracts columns of genes from supplementary tables. Genes are given as human symbols even where the study used another organism, and not in the table's order.

Genes (5): F7, F5, F3, ATP5PF, F2
Column: foods-12-00402.nxml--Code
Caption: use. The names of the coffee varieties tested in the study are listed in **Table A4**  Tested coffee samplesF1F2F3F4F5F6F7

Paper: PMC9857504
